Paper: PMC9389243
Source: Rummagene, which extracts columns of genes from supplementary tables. Genes are given as human symbols even where the study used another organism, and not in the table's order.

Column: mmc2.xlsx-up_U4_vs_I4-Unnamed_1
Caption: replicates per condition to determine differentially expressed genes (DE-Gs) when comparing all six populations (**Table S1**)  Table S1. Differentially expressed genes and KEGG pathways between unexposed (U) and Bb-exposed (I, MOI=200) HMEC-1 cells at different times after exposure, related to Figure 6Sheets 1-2 of the table list the DEGs identified when comparing the transcriptome of unexposed to Bb-exposed ECs. Shown are genes upregulated (1st sheet, up_U4_vs_I4) or downregulated in unexposed cells (2nd sheet, down_U4_vs_I4) at 4 hpe. In an analogous manner, sheets 3-4 refer to similar samples examined at 24 hpe and sheets 5-6 refer to similar samples examined at 48 hpe. In each sheet rows correspond to the genes identified and columns A-K correspond to different parameters explained within the table. Columns L-S provide the FPMK (see STAR Methods) of genes for each sample from the corresponding groups compared. Sheets 7-9 of the table show KEGG pathways significantly perturbed when comparing the transcriptome of unexposed to Bb-exposed cells at 4 (sheet 7), 24 (sheet 8) or 48 (sheet 9) hpe. Pathways that are downregulated in unexposed cells (upregulated for Bb-exposed) are highlighted in pink, while those upregulated are highlighted in green. The gage package was used for pathway analysis which has precompiled databases for mapping genes to KEGG pathways so to perform pathway enrichment analysis of DEGs among all three populations. Rows show the KEGG pathways and columns the different parameters explained in the table, including the specific genes of each category that are differentially regulated
Genes (16): AIF1L, BCKDHA, HJURP, MRPL10, PAQR4, PEX10, PLAC9, QNG1, RAB43, RNF138, RPS28, RPS29, RPUSD1, S100A4, SCO2, TNFRSF12A

Column: mmc2.xlsx-down_U4_vs_I4-Unnamed_1
Genes (76): ACOT2, ADM, AKAP12, ANGPTL4, ANKRD37, APOLD1, ARRDC3, ATP13A3, BACH1, BET1, BHLHE40, BIRC3, BMF, CA2, CCL2, CEBPD, COL4A2, CXCL1, CXCL2, CXCL8, CYP1A1, CYP1B1, DDIT4, DEPP1, EDN1, EDN2, ERRFI1, ESM1, F2RL1, FAM217B, GOLIM4, GPR137C, GREM1, HES1, HK2, HRH1, ICAM1, IL24, INHBA, ITGAV, KDM3A, L3MBTL3, LBH, LIPG, MBNL1, MEDAG, MYADM, NFATC2, NFIL3, NFKB2, NFKBIA, NOG, PDK4, PKP1, PMEPA1, POLR2M, PPP1R3B, RAB38, RAI14, RELB, RPL7L1, SERPINB2, SLC25A24, SLC2A3, SMAD7, STC1, STC2, TCIM, TIPARP, TMEM164, TMEM97, TNFAIP3, TOLLIP, UBD, VEGFA, ZNF264

Column: mmc2.xlsx-up_U24_vs_I24-Unnamed_1
Genes (18): ADM, DDX3X, FHL1, GRB2, H3C13, MED29, MICAL2, ORAI3, PCDHGA4, PCDHGA8, PEDS1-UBE2V1, POMK, RBPJ, SLC38A12, TMEM265, WNT5B, YY1, ZNF35

Column: mmc2.xlsx-down_U24_vs_I24-Unnamed_1
Genes (21): ACOT2, B2M, CCL2, CLDN12, CLIC3, CRLF1, CRYAB, CXCL1, EID3, IRAK4, KCTD12, KLF6, MT1G, NABP2, PDK4, PPAN-P2RY11, RBM14-RBM4, SHISA2, TAX1BP3, VAPB, ZFP36L1

Column: mmc2.xlsx-up_U48_vs_I48-Unnamed_1
Genes (42): ARFIP1, ARRDC3, ASPM, BTBD3, C21orf91, CALHM2, CLK2, CNR1, DDX19A, DEDD2, EGR1, FBXO8, FOXK2, GATD3, GID4, HCFC2, HHEX, ID1, IRF2BP2, ISY1-RAB43, MTRFR, NKTR, NOC3L, PBX3, PCDHGA3, PDK4, PIM1, PNRC1, PUM2, RSRC2, RUMY2, SERTAD3, SLF2, TGIF1, TTC9C, TXNIP, UHRF2, YWHAH, ZDHHC20, ZFC3H1, ZNF627, ZNF672

Column: mmc2.xlsx-down_U48_vs_I48-Unnamed_1
Genes (63): ADM, ADRB2, APLN, APOE, ARL4C, ATF3, ATP11C, BIK, BMP4, BST2, CANT1, CCL2, CCL7, CDC42EP2, CITED4, CLDN5, CXCL1, CYP1B1, F2RL3, FABP4, FAM13B, FAM43A, GCHFR, GPX1, GPX3, HEXIM1, IER5, IFI6, IFIT1, IFIT2, IFIT3, ISG15, LCE1F, LIMS3, LIMS4, LRG1, MDFIC, MN1, MOGS, MT1F, MT1G, MT1M, MT1X, MX1, NPTX1, OLFML3, PHLDA3, PPP1R15A, QNG1, RAB43, SAA1, SLC25A25, SLC25A43, SLC30A1, SLC3A2, SRSF5, SRSF6, SULT1A3, THSD1, TMEM100, TP53INP1, UBC, ZNF589
